Paper: PMC4331790
Source: Rummagene, which extracts columns of genes from supplementary tables. Genes are given as human symbols even where the study used another organism, and not in the table's order.

Column: acel0013-0216-sd2.xls-LinearResultsOverlap_V14-Unnamed_0
Caption: genes were significantly associated with age in all four datasets [Fig. 1 and Table **S1**]  Table S1 Results of 26 significantly age-associated genes in all four datasets
Genes (17): FBLN2, PDE9A, BACH2, SUSD3, CEP41, LRRN3, FLNB, EPHX2, CCR7, NMT2, EDAR, EPHA1, FCGBP, NRCAM, NELL2, SYT11, PHGDH

Column: acel0013-0216-sd8.xls-Modules_with_GenAge_annotations-Unnamed_0
Caption: model organisms (OR = 16.9, 95% CI 7.26–39.1, P = 2.52 × 10−10) [Table **S7**]  Table S7 GenAge enrichment analyses of identified coexpressed PPI modules
Genes (28): RPS23, EIF3F, TOP2B, RPL37A, DLAT, HSPD1, RPS18, BCL2, RPL4, UCHL5, DDX18, BMI1, RPS17, HSP90AA1, PARP1, FOXO1, ATP5F1A, RPL6, EIF4A2, MYC, IARS2, RPS6, BUB3, RPL22, ASF1A, RPL17, RPLP1, RPS27

Column: acel0013-0216-sd8.xls-GenAge_human-symbol_hugo
Caption: model organisms (OR = 16.9, 95% CI 7.26–39.1, P = 2.52 × 10−10) [Table **S7**]  Table S7 GenAge enrichment analyses of identified coexpressed PPI modules
Genes (287): LMNB1, PDGFB, POLD1, FOXO3, HIF1A, HESX1, UBE2I, NFE2L2, RECQL4, PPM1D, PAPPA, TP73, PCNA, XRCC5, GPX4, CREB1, CAT, SUN1, IRS2, ATM, ERCC2, IL7, CISD2, MXD1, CDKN2A, PTK2B, PPARA, ARHGAP1, S100B, MED1, PCK1, FEN1, CDC42, BUB3, GTF2H2, TFDP1, IGFBP3, SIRT6, RAD51, PIK3CA, FGF23, PRDX1, STAT5A, CTNNB1, EEF1A1, IGF1, JUN, UCP3, AKT1, NGF, APEX1, FOS, LEPR, EPS8, INS, TPP2, GHRHR, DBN1, PPARG, BAX, SUMO1, PDGFRA, HSPA1B, FGFR1, PTK2, BAK1, HDAC3, FAS, RFC4, HMGB2, BSCL2, CNR1, RB1, KL, NFKBIA, PML, IL6, GSTA4, INSR, BLM, LRP2, PDPK1, SLC13A1, CETP, TAF1, IGF1R, XRCC6, NRG1, GH1, WRN, GSR, ERBB2, GHRH, MAPK8, MAPK3, GHR, RET, CACNA1A, PRKCA, CHEK2, IRS1, AR, SNCG, CREBBP, FOXM1, CLOCK, SOD2, RAD52, HIC1, EEF1E1, FOXO1, TERT, TOP2A, MYC, TP53BP1, APTX, BMAL1, LMNA, PDGFRB, JAK2, BRCA2, STAT3, SHC1, NFKB1, NOG, HELLS, POLA1, MDM2, PPARGC1A, MAPK9, DDIT3, PTPN1, PRKDC, FLT1, ZMPSTE24, GRB2, TERF1, TBP, ADCY5, PPP1CA, ERCC8, ELN, COQ7, RAE1, SOCS2, IGF2, SIRT1, PTPN11, NGFR, PRKCD, VCP, CDKN1A, XPA, ATR, TOP3B, APOC3, ATF2, MLH1, PEX5, ESR1, SIN3A, DLL3, CSNK1E, CCN2, PIK3R1, TP53, PTGS2, TOP2B, LEP, PIK3CB, SP1, HMGB1, VEGFA, HTT, UCP1, GSK3B, EFEMP1, SDHC, TOP1, TERF2, EP300, MT-CO1, RPA1, SIRT3, ABL1, ERCC5, ERCC1, JUND, BCL2, MAPK14, AGPAT2, HSP90AA1, TGFB1, BRCA1, STK11, BMI1, C1QA, UCP2, CDK1, H2AX, RGN, HDAC1, IL2RG, PLCG2, ATP5PO, POLG, HSPA8, NBN, GSS, HRAS, UCHL1, SST, MAX, GSTP1, HBP1, MSRA, MTOR, FOXO4, TOPORS, RELA, AIFM1, EEF2, MAP3K5, SSTR3, BDNF, HOXC4, PIN1, NCOR1, TXN, EPOR, HSF1, STUB1, POU1F1, ERCC3, POLB, PON1, UBB, TP63, IL7R, TCF3, HSPA1A, HSPD1, PYCR1, GPX1, EMD, CLU, AGTR1, PLAU, PROP1, ERCC6, GCLM, SIRT7, PMCH, PARP1, MAPT, TFAP2A, GCLC, PTEN, STAT5B, IGFBP2, APOE, APP, CEBPA, A2M, HSPA9, EGR1, SOD1, MXI1, E2F1, CCNA2, HOXB7, EGFR, YWHAZ, NFKB2, BUB1B, PCMT1, NR3C1, NCOR2, PSEN1, CDKN2B, ERCC4, TNF, EGF, CEBPB, IL2, HDAC2, KCNA3

Column: acel0013-0216.nxml--Symbol
Caption: at FDR<=0.05 [Experimental procedures]. Of these 195 genes, 128 (65.6%) showed decreased and 67 (**3**)  Top 25 genes according to the gene statistic (Ui) having decreased expression with ageLRRN3FCGBPCCR7NELL2NRCAMIGJLEF1FAM134BPACAPITM2CPIK3IP1PDE9ABACH2FLJ12895FAM102AFBLN2FLNBAPEG1EPHX2TNFRSF17MYCNT5ETOSOARHOXNAD1
Genes (23): ITM2C, RETREG1, NELL2, NRCAM, MYC, LEF1, CCR7, OXNAD1, EEIG1, PDE9A, FCMR, BACH2, TNFRSF17, JCHAIN, PIK3IP1, FBLN2, FLNB, LRRN3, FCGBP, NT5E, EPHX2, LDLRAP1, SPEG
